Paper: PMC7930245
Gene lists read by software from the paper's tables and supplementary files (Rummagene). Names were converted to human gene symbols, whatever the organism studied; row order is not kept.

Column: 41467_2021_21675_MOESM4_ESM.xlsx-scRNA_cluster_marker_genes-Unnamed_2
Caption: reconstituted SMARCB1 expression in three MRT organoid cultures17 (60T, 78T and 103T; Supplementary Table **2**)  Supplementary Data 2
Genes (6): C2, C3, C4A, C5, PSMD1, RPS5

Column: 41467_2021_21675_MOESM3_ESM.xlsx-SNVs_called_in_PD42923-Unnamed_17
Caption: 6 of variants with the tumour, whereas the second, composed of Schwann cells, shared **1**  Supplementary Data 1
Genes (5): AHNAK2, AMOTL2, CAMSAP2, FAM171B, IGF2R

Column: 41467_2021_21675_MOESM3_ESM.xlsx-SNVs_called_in_PD46555-Unnamed_22
Caption: 6 of variants with the tumour, whereas the second, composed of Schwann cells, shared **1**  Supplementary Data 1
Genes (7): CUX1, OBSCN, RUBCN, SETD1A, SIX2, XIRP2, ZNF878
